Gene lists read by software from the paper's tables and supplementary files (Rummagene). Names were converted to human gene symbols, whatever the organism studied; row order is not kept.

Genes (8): PTEN, AKT1, VEGFA, MMP9, MAPK1, EGF, RELA, MAPK8
Column: 12906_2023_Article_3901.nxml--Hub_genes
Caption: between the compounds and the active site of the targets. As shown in Table **2**  Molecular docking results of 9 proliferation-apoptosis related genes and corresponding compounds of CSAKT1-4.9CSAP3-9.8EGFJNK1-8.8MAPK1MMP9PTENRELAVEGFA

Genes (692): MAP2, CDK4, USH1C, PPP2R1A, MYNN, CHRNA4, KLF10, GABRA1, CES2, JUN, HSD3B2, F2R, MUC1, NAGK, NFE2L2, PRSS1, RELA, KCNJ4, BCHE, MDM2, KDM5C, KCNK2, CCN2, TRPM8, SRI, FKBP4, PFKFB3, SLC22A5, SQLE, MME, ARHGEF1, PPARD, CTSG, HSD17B2, CYP19A1, MMP3, FDFT1, CCR5, MAN1B1, GUCY2F, PRKCZ, CYP2C19, GRM5, HOXB13, CETP, POLB, RARG, PDX1, NR3C1, PRKCD, SOAT2, SOD2, HIF1A, NR1H4, ROCK1, ADORA2A, CHRM4, IQUB, IER5, CTSK, IKBKB, IRF3, RARB, ENPP7, FNTB, TDP1, CASP8, RORA, SRSF1, KCNK3, KDM2A, CDK6, GPT2, PTGS1, SGPL1, ABCC4, PTPRF, GCDH, ADH5, CSF2RB, MMP13, KCNK10, ADRA1A, SATB2, CHRM1, RXRG, CCNT1, NAMPT, GRM1, CYP11B2, F13A1, JAK3, LSS, PTEN, BACE1, PSEN1, CHRM3, CYP1A1, FAAH, CDC25A, LPL, C1QBP, SP1, TAS2R31, CCL2, RXRA, NUDT5, KCNJ11, GRIN2B, EDNRA, CA1, PTPN2, OPRL1, MMP14, PGK1, CSDE1, TNKS, SLC16A1, CTSB, KEAP1, RORC, MAPK8, CKM, MMP8, GLB1, ATP12A, SF1, ADORA3, GYS1, PTGER2, HCRTR1, TGFB1, GCK, HBB, CHRM2, HRH2, MTOR, CCNE1, FAP, HGD, ACKR3, CYP24A1, B2M, BACE2, PTGDR, GLRA1, GABRA5, G6PD, KAT2A, PRKCE, SULT1B1, NTRK1, REV1, PTGER1, LTB4R, TOP2A, ZFHX3, HRH4, SIGMAR1, SLC22A6, TJP1, TBXA2R, APH1A, ABAT, ADSL, TP73, PLA2G10, CAT, HERC5, GSK3B, TH, SYNCRIP, CSF1R, TNC, ACP1, NPSR1, ABCB1, TRPC6, COL7A1, PDE4D, HMGCR, EGR1, NCOA2, REPS2, HNMT, PRKCH, PRPSAP1, TLR9, ADRA2C, PCSK9, SLCO1B3, CYP3A4, RAB7A, PTGES, CRYZ, ZEB2, TRPA1, SUB1, PRKCG, SEM1, NR0B2, PIM1, CDK2, MAPT, GAP43, TBXAS1, HLA-E, SERPING1, PNP, FABP2, TEP1, OPRD1, E2F1, PLA2G7, CLPP, ALOX5, ALDH3A1, PTPN6, RENBP, ATM, PECAM1, HLA-DPB1, PRPS1, FOS, SREBF2, CTSL, TGFBR2, BMP1, SELP, CAMK4, NEK11, ERN1, HSD17B1, CCK, BLMH, ENPEP, S100A6, AURKB, AVPR1A, KIF11, ZNF462, OXER1, CAMK2D, TRPV4, SCD, BRD3, EBP, BLVRA, PAM, NPY5R, HBEGF, IFNAR2, CANT1, VCAM1, SKP1, RBP2, PARP2, PIK3CG, GBP1, APP, GFER, ABHD6, HCRTR2, GRIN2A, CCND1, ARC, PIK3CB, BRDT, EIF4A1, METTL16, GALK1, S1PR3, SENP7, TRPV1, ITPKC, MAP3K14, NOD1, CDC25B, SCN5A, EPAS1, AHCYL1, CRHR1, VDR, GALM, RPSA, POT1, TNFRSF1B, INCENP, PPARG, FABP3, PGD, EPHX1, ERI1, CCKBR, CYP17A1, CNR1, TP53, FABP4, MTNR1B, TNFRSF1A, KCNK18, CUL5, DAGLA, C1R, STAP1, HASPIN, ADIPOQ, MET, UAP1, PYY, GRIN1, DHCR7, MEF2A, GPT, GSTT2, DBT, ACE, ACP3, JAK2, HPGDS, ARHGAP11A, GABRG2, F2, KCNA5, MAPK3, LIPE, ALDOB, GABRA3, INS, MS4A1, VEGFB, SRC, ARHGEF12, SNF8, CA2, SLC2A2, MMP9, CITED1, IFNB1, NR1H2, PRKAA2, CACNA2D1, UPF1, PTGER3, SERPINA6, AKR1C3, NCSTN, APBA3, AKR1B10, CAPN13, CXCR1, CALM3, FOXM1, PLA2G4A, SRD5A2, TNF, ACHE, PIK3CA, PLK1, OXSR1, IL1B, ANXA1, IL6ST, SMO, PTGFR, SOD3, AR, UROS, PCYT1A, RANBP2, UGT2B7, PTGDR2, NOD2, CCR2, BRD2, CCR3, HNF4A, C8A, RAF1, DAPP1, CALML3, MMUT, ESR2, SERPINE1, PTGER4, AK5, PCSK7, SH2B2, SLC10A2, PRKCQ, ADAM17, PTGES2, PLG, SLC22A12, SHH, IL10RA, NR1I3, TACR1, YES1, FABP5, SMARCC1, THRB, STS, CTSS, TGFBR1, KCNH2, SUOX, AZGP1, AMY2A, CASP9, PYGL, HNRNPR, CTNNB1, PDE4C, EPHB4, PDLIM1, ARL2, NPS, AOC3, ZBTB43, FASN, AVPR2, DDIT3, MGLL, CDC7, PDE4A, HTR1A, HSD11B2, NR1H3, SOD1, TTK, FSHB, SLC6A4, DHFR, NRF1, CUTA, DRAP1, TPK1, EDN1, PPP5C, LIG1, SOAT1, TTL, USP1, SLK, AGTR1, TXNRD1, HSD17B4, PRKAG1, EGF, NTRK2, PTPN1, PLA2G1B, SHBG, PDE2A, COL1A2, HTR2A, FES, USP19, AKR1C2, BAX, MAST3, PIN1, MPO, PIP4K2C, P2RX3, ATP5F1B, PDE4B, SLC7A7, F11, RGS6, ICAM1, CNP, VAV2, PTGIR, LHB, PLAU, MSH2, C5AR1, ADRB2, GAD2, ICMT, GABRA2, ALK, HK2, MYC, MERTK, POLK, DRD1, NOS2, CANX, MAP3K20, RBP4, BDNF, QPCT, F10, UCP3, ALOX5AP, TFAM, HMBOX1, THOP1, POLA1, OXTR, TERT, ATIC, PLA2G2A, ABL1, HPGD, SMG7, PUS10, DRD2, CYP2E1, ALDH1A1, GCG, RRM2B, CCR4, CENPB, PPARA, HTR2B, TRPM2, HDAC6, HRH3, ITGB2, USP14, HOMEZ, BCL2L1, IL10, ITK, CA14, IDO1, ALOX12, GLRB, SLC5A1, AKR1C1, IDE, S1PR1, RUNX1T1, CASR, CPSF3, CYP51A1, GPR119, MEF2D, NR3C2, KDR, MMP2, DNTT, MMP1, TLR4, NUP214, CLCN2, CYP1A2, CHRNA7, ADRA2A, ALDH2, FABP1, DNPEP, CDKN1A, ADORA1, MDM4, COL1A1, COL4A2, SCN9A, UCP2, ROCK2, PORCN, CRLF1, KIT, CYP26B1, OPRM1, CCR1, CYP2C9, AHSA1, PRDX6, GRM2, VRK2, ALDH1L1, PTPN11, MCL1, CDK1, VEGFA, PTGS2, SLC6A2, NLRP3, CMA1, MAPK9, NPC1L1, METAP2, ABCA1, ERBB2, FFAR1, ZBTB16, OPRK1, EP300, IL1A, FNTA, IDH1, APH1B, ACBD7, ADRB1, NR1I2, PRKCA, CTSD, HMGCS1, NOS3, STARD3, GCH1, ACACB, NR1D2, DHRS11, BCL2, GCGR, NFKBIA, TACR2, HNF4G, TIMM9, DMC1, PTAFR, RCE1, PPARGC1B, CNR2, XRCC6, METAP1, GC, MAPK10, AKT1, DAPK3, ALOX15, PON1, CHRNA2, CXCR3, CD40LG, S100A12, SLC6A3, GRIA2, TSPO, C5, RUVBL1, BRD4, ADRA1B, RETN, TOP1, CASP3, CRP, PIK3CD, CELF4, KCNK4, ESR1, PDE10A, WDTC1, RARA, SPEN, BCAT1, LCT, IL6, CTRC, MAOB, TAF13, IGF1R, OGG1, MTNR1A, CITED2, ANTXR2, LCK, FFAR4, SLCO1B1, PRKCB, GABBR1, MKI67, PSENEN, STAM2, MAPK1, RASGRF1, ITGB3, ABCG1, HSD11B1, ENPP2, PDE3A, CYP26A1, PREP, CYP11B1, DGAT1, CUL1, RGS18, PGR, RXRB, CES1, NCOA1, HMOX1, MAPK14, CD1B, SLC2A4, EZH2
Column: 12906_2023_3901_MOESM1_ESM.docx-0-Gene_name
Caption: Annotation tool of Database for Annotation, Visualization and Integrated Discovery (DAVID) 6.8 (https://david.ncifcrf.gov/); the Cytoscape3.6.**1**  Additional file 1: Table S1. The putative targets of CS

Genes (157): IKBKB, CNR1, ESR1, IGF1R, PDE4D, RELA, MMP9, MMP1, AVPR2, CXCR3, NLRP3, FABP4, G6PD, PLA2G7, PPARA, MAPK9, NTRK1, LIPE, NR1H4, PON1, ADRA2C, HSD11B2, MMP3, LCK, SOD2, TGFBR1, HPGDS, ACACB, IDE, E2F1, ICAM1, CCR2, FFAR4, PIK3CD, VDR, F2, B2M, KCNH2, HIF1A, PTPN2, PRKCE, MAPK1, MUC1, MMP2, CASP9, PTGS2, JUN, HTR1A, IL1B, NOS2, TP73, GC, APP, AVPR1A, HSD11B1, SLC22A6, CDK4, NR3C1, NR3C2, ALOX12, SCD, MAPK3, BAX, HBB, PIK3CB, NR1H3, PIK3CG, RBP4, CYP2C9, GSK3B, PTGES2, COL1A2, CES1, ZEB2, AOC3, VEGFB, GCGR, BCHE, ROCK1, NOD2, MTNR1B, JAK2, KAT2A, CETP, CYP24A1, CTSB, MMP8, PTGS1, PTEN, TGFB1, FASN, EGF, TRPC6, FABP2, ABCB1, SHH, AGTR1, SLC16A1, CYP2C19, PTPN1, CCR1, CUL5, BCL2, SHBG, UGT2B7, CCR5, KDR, ALOX5, GCK, ADAM17, PIK3CA, CTSL, HTR2A, GYS1, EZH2, CYP3A4, MAPK8, SLCO1B1, UCP2, CASP3, HMOX1, PPARG, SLCO1B3, CYP11B2, SLC22A12, NOD1, TNF, CCND1, PTPN6, FABP1, HNF4A, RRM2B, AKT1, EDNRA, SLC5A1, TGFBR2, MAPK14, MMP14, PRKCD, ALDH2, PPARD, SELP, NR0B2, PRKCB, MPO, PRKCA, CA1, PGR, TRPV1, PRSS1, NOS3, DPP4, GAD2, HK2, BRD2, CYP19A1, VEGFA
Column: 12906_2023_3901_MOESM3_ESM.docx-0-Gene_Name
Caption: Annotation tool of Database for Annotation, Visualization and Integrated Discovery (DAVID) 6.8 (https://david.ncifcrf.gov/); the Cytoscape**3**  Additional file 3: Table S3. Information for overlapped targets after PPI analysis

Paper: PMC10077712
